Paper: PMC13782620
Gene lists read by software from the paper's tables and supplementary files (Rummagene). Names were converted to human gene symbols, whatever the organism studied; row order is not kept.

Column: PRM-2026-1801649-s001.xlsx-ST6-Unnamed_10
Genes (97): ADPGK ANAPC4 APOC1 APOE ARIH2 ASTN2 ASXL3 ATP10B ATP11B BBS4 C3orf62 CCDC71 CDH9 CHADL CIMIP7 COX5A CPLX3 CPNE4 DAG1 DCC DDX20 DIAPH3 DNM1 EDEM2 EFNA5 EIF2B5 EIF5A2 EP300 FAM120A FAM120AOS FAM219B FGF18 GOLGA1 GSS HIGD2B INKA2 IP6K2 KCND3 KCTD10 KLHDC8B L3MBTL2 LAMB2 MACF1 MACROD2 MAML3 MDGA2 MMAB MPI MSL2 MVK MYH7B MYO1H NCK1 NEK6 NLGN1 NOS3 NPC1 NPM1 NRXN1 OLFM4 P4HTM PACRG PCCB PHF2 PIEZO1 PKD1L3 POU6F2 PPP2R3A PRKAR2A PRKN PSMB7 QRICH1 RMC1 RPP25 SCAI SCAMP2 SCAMP5 SDK1 SLBP SLC25A13 SLC25A20 SLC2A2 SLC35G2 SP4 STAG1 TACC3 TCF20 TMEM108 TMEM129 TMEM163 TRAF3 TRPC4AP UBE3B ULK3 WDR6 ZCCHC4 ZFAT

Column: PRM-2026-1801649-s001.xlsx-ST7-Supplementary_Table_7_Gene_mapping_for_the_shared_SNPs_using_positional_eQTL_and_chromatin_interaction
Genes (704): A4GNT AASDHPPT ABCB8 ABCC5 ABCF3 ACACB ACKR4 ACMSD ACO2 ACP3 ACSS2 ACTR3C ADGRD2 ADPGK ADSL AGAP3 AGPAT4 AHCY AKIRIN1 AKT3 ALDH1A1 ALG14 ALG3 ALKBH2 ALX3 AMIGO3 AMN AMOTL2 AMT ANAPC13 ANAPC4 ANKRD13A ANKRD29 ANKRD9 AOC1 AP1G1 AP2M1 AP4B1 APEH APOC1 APOC2 APOC4 APOE ARID3B ARIH1 ARIH2 ARPC5L ASIP ASNS ASTE1 ASTN2 ASXL3 ATG9B ATP10B ATP11B ATP2C1 ATP5PB ATRIP ATXN1L AUTS2 BAG5 BBLN BBS4 BCAS1 BCL2L15 BFSP2 BLOC1S3 BMP8A BMP8B BNIP1 BSN C1orf162 C1orf198 C3orf62 C6orf118 CA1 CABLES1 CABYR CALB2 CAMKV CAMP CAPZA1 CARD11 CARD16 CARD18 CARD19 CASP1 CASP4 CASP5 CCDC134 CCDC149 CCDC178 CCDC51 CCDC71 CCNG1 CCNT2 CD276 CDC25A CDC42BPB CDCA7L CDH10 CDH8 CDHR4 CDKAL1 CDV3 CELF6 CELSR3 CENPM CEP170 CEP250 CEP63 CEPT1 CERCAM CHAC2 CHADL CHI3L2 CHIA CHMP4B CHN1 CIBAR1 CIMAP1C CIMAP3 CIMIP7 CIZ1 CLASRP CLCN2 CLDN11 CLDN18 CLDND1 CLGN CLK3 CLPTM1 CMKLR1 CMTR2 CNMD COL6A5 COL6A6 COL7A1 COX5A CPLX1 CPLX3 CPNE1 CPNE4 CRB2 CSDC2 CSK CTTNBP2NL CTU2 CYP11A1 CYP1A1 CYP1A2 CYP24A1 CYP2D6 DAG1 DALRD3 DAO DCC DCDC2 DCLRE1B DDI1 DDX19B DDX20 DENND1A DENND2D DESI1 DHODH DHX15 DHX38 DIAPH3 DLX5 DLX6 DNAAF11 DNAH11 DNAJB7 DNAJC13 DNAJC19 DNALI1 DNM1 DOK5 DPYD DRAM2 DSC3 DTNA DVL3 DYNC1I1 DYNLRB1 E2F3 ECE2 ECT2 EDC3 EDEM2 EFCAB9 EFNA5 EIF2B5 EIF2S2 EIF4G1 EIF5A2 EIF6 ELAC1 ENG EP300 EPHB1 EPHX1 ERCC6L2 FABP6 FAM120A FAM120AOS FAM131A FAM216A FAM219B FAM221A FAM222A FAM53A FASTK FBXO32 FBXW11 FBXW12 FGD3 FGF18 FGFR3 FGFRL1 FLRT3 FNDC3B FNDC7 FOXG1 FOXN4 FSCB FSHR GABRA1 GABRA6 GABRB2 GABRG2 GAPVD1 GAREM1 GDF5 GEM GGT7 GHSR GIT2 GJA9 GLG1 GLTP GMPPB GNAI2 GNAT1 GNL2 GOLGA1 GOLGA6B GOT2 GPN3 GPR21 GPX1 GRAMD1A GRAMD2A GRIA4 GSS GTF2A1L HCN4 HDGFL1 HEPACAM2 HEXA HEYL HIGD2B HIPK1 HMMR HP HPCAL4 HPR HSPA5 HYAL2 IER5L IGF2R IHO1 IL20RB IMP3 IMPDH2 INKA1 INKA2 INPP5B INSYN1 IP6K1 IP6K2 ISCU ISLR2 IST1 ITGB8 KBTBD3 KCNA10 KCNA2 KCND3 KCNH2 KCTD10 KIF16B KLHDC8B KLHL14 KLHL7 KY KYAT1 L3MBTL2 LAMA3 LAMB2 LAMP3 LAMTOR5 LETM1 LGI2 LHCGR LHX2 LMAN1L LMTK2 LONRF3 LOXL1 LPA LRFN5 LRIF1 LRRC61 MACC1 MACF1 MACROD2 MAML3 MAN2C1 MAP1LC3A MAP3K4 MAP4 MAP6D1 MAPK4 MAPRE2 MARK3 MARVELD3 MAS1 MAT2B MCCC1 MCF2L2 MCHR1 MDGA2 ME2 MEAF6 MEI1 MEP1B MEX3C MGST2 MIEF1 MMAB MMEL1 MMP24 MON1A MOV10 MPI MPLKIP MPP2 MRO MROH8 MRPL18 MRPL3 MRTFA MSANTD4 MSL2 MST1 MST1R MTF1 MVB12B MVK MYCBP MYH7B MYO1H MYO9A NAA15 NAALADL2 NAGA NARF NCEH1 NCK1 NCKIPSD NCOA6 NDUFA6 NDUFAF3 NDUFC1 NDUFS5 NECTIN2 NEIL1 NEK11 NEK3 NEK6 NEO1 NEURL1B NICN1 NINJ1 NKPD1 NKX1-1 NLGN1 NME6 NOL4 NOS3 NOVA1 NPC1 NPHP3 NPM1 NPTN NR5A1 NR6A1 NRAS NRSN1 NRXN1 NSD2 NT5C1A NUDCD2 NUDT16 ODF2 OLFM4 OLFML2A OTOR OVGP1 OXCT2 P4HTM PABPC4 PACRG PALMD PARL PARP6 PBX3 PCCB PCDH17 PCDH8 PDGFD PER3 PFDN4 PFKFB4 PHETA2 PHF2 PHF20 PHF20L1 PHF5A PHLPP2 PI4K2B PIEZO1 PIGU PIK3C3 PIK3R4 PKD1 PKM PKN3 PLCH2 PLD1 PLD5 PLG PLPPR4 PLPPR5 PLXNB1 PML PMM1 PNLDC1 POLR2H POLR3H PON3 POU3F1 POU6F2 PPCDC PPIE PPM1J PPP1CC PPP1R21 PPP2R3A PPP6C PRDM4 PRKAR2A PRKCI PRKD1 PRKN PRL PRMT2IP PROCR PROK1 PRXL2B PSMB7 PSMD2 PSMD7 PTBP2 PTPN22 PTPN23 PTPN9 PTTG1 PVR PWP1 QARS1 QKI QRICH1 RABEPK RABGAP1 RALY RANGAP1 RAP1A RAPGEF5 RASSF1 RBBP8 RBM12B RBM15 RBM5 RBM6 RBX1 RC3H2 RCOR1 REC114 REPIN1 REV1 RFWD3 RHBDL2 RHOA RHOC RIOK3 RLF RMC1 RNF123 RNF138 RNF166 RPL10L RPL22L1 RPL35 RPN2 RPP25 RRAGC RSBN1 RUNX1T1 RWDD3 RYK SACK1C SART3 SASS6 SCAI SCAMP2 SCAMP5 SCFD1 SCOC SDCCAG8 SDHAF3 SDK1 SEL1L3 SELPLG SEM1 SEMA3F SENP8 SEPSECS SEPTIN3 SGSM3 SHISA5 SIN3A SKIL SLBP SLC16A1 SLC16A10 SLC16A4 SLC22A2 SLC22A3 SLC22A31 SLC25A13 SLC25A17 SLC25A20 SLC26A6 SLC27A4 SLC2A2 SLC35D4 SLC35G2 SLC6A17 SLC71A2 SLC75A1 SLC7A14 SLFNL1 SLPI SMAD4 SMDT1 SMIM19 SMIM20 SMIM23 SNIP1 SNU13 SNUPN SNX7 SOD3 SOX14 SOX2 SOX4 SP4 SP8 SPINK8 SPON2 SREBF2 SRPRB SSH1 ST13 ST3GAL1 ST6GALNAC6 ST7L STAG1 STK10 STOML1 STRIP1 STXBP3 SUGT1 SUSD3 SVOP TAB1 TAC1 TACC3 TAFA3 TAT TBC1D21 TCF20 TCHP TCP1 TCTA TDRD3 TEF TENT4A TG TIMELESS TMA7 TMEM108 TMEM115 TMEM129 TMEM163 TMEM176A TMEM176B TMEM196 TMEM212 TMEM214 TMEM67 TMEM71 TMEM89 TMIGD3 TMUB1 TNFRSF13C TNFRSF14 TNFSF10 TNFSF8 TNIK TNIP2 TNRC6B TOB2 TOGARAM1 TOMM40 TOPBP1 TP53INP2 TRAF3 TRAIP TRAPPC6A TREX1 TRIM22 TRIM32 TRIQK TRMT13 TRPC4AP TRPV4 TRUB2 TSHZ2 TTC14 TTC34 TTC39C TUSC2 TXNL4B UBA7 UBE2Q2 UBE3B UBL4B UBL7 UBLCP1 UBTD2 UCN2 UCP1 ULK3 UNG UQCC1 UQCRC1 URM1 USP19 USP4 UVSSA VAC14 VPS41 VPS50 VWA5B2 WBP2NL WDR38 WDR6 WDR77 WNK2 WNT2B XPNPEP3 XRCC6 ZBTB26 ZBTB34 ZBTB6 ZC3H7B ZCCHC4 ZFAT ZFP64 ZFYVE28 ZNF19 ZNF217 ZNF225 ZNF23 ZNF484 ZNF521 ZNF589 ZNF775 ZNF778 ZNF821

Column: PRM-2026-1801649-s001.xlsx-ST7-Unnamed_1
Genes (704): A4GNT AASDHPPT ABCB8 ABCC5 ABCF3 ACACB ACKR4 ACMSD ACO2 ACP3 ACSS2 ACTR3C ADGRD2 ADORA3 ADPGK ADSL AGAP3 AGPAT4 AHCY AKIRIN1 AKT3 ALDH1A1 ALG14 ALG3 ALKBH2 ALX3 AMIGO3 AMN AMOTL2 AMT ANAPC13 ANAPC4 ANKRD13A ANKRD29 ANKRD9 AOC1 AP1G1 AP2M1 AP4B1 APEH APOC1 APOC2 APOC4 APOE ARID3B ARIH1 ARIH2 ARPC5L ASIP ASNS ASTE1 ASTN2 ASXL3 ATG9B ATP10B ATP11B ATP2C1 ATP5PB ATRIP ATXN1L AUTS2 BAG5 BBLN BBS4 BCAS1 BCL2L15 BFSP2 BLOC1S3 BMP8A BMP8B BNIP1 BSN C1orf162 C1orf198 C3orf62 C6orf118 CA1 CABLES1 CABYR CALB2 CAMKV CAMP CAPZA1 CARD11 CARD16 CARD18 CARD19 CASP1 CASP4 CASP5 CCDC134 CCDC149 CCDC178 CCDC51 CCDC71 CCNG1 CCNT2 CD276 CDC25A CDC42BPB CDCA7L CDH10 CDH8 CDHR4 CDKAL1 CDV3 CELF6 CELSR3 CENPM CEP170 CEP250 CEP63 CEPT1 CERCAM CHAC2 CHADL CHI3L2 CHIA CHMP4B CHN1 CIBAR1 CIMAP1C CIMAP3 CIMIP7 CIZ1 CLASRP CLCN2 CLDN11 CLDN18 CLDND1 CLGN CLK3 CLPTM1 CMKLR1 CMTR2 CNMD COL6A5 COL6A6 COL7A1 COX5A CPLX1 CPLX3 CPNE1 CPNE4 CRB2 CSDC2 CSK CTTNBP2NL CTU2 CYP11A1 CYP1A1 CYP1A2 CYP24A1 CYP2D6 DAG1 DALRD3 DAO DCC DCDC2 DCLRE1B DDI1 DDX19B DDX20 DENND1A DENND2D DESI1 DHODH DHX15 DHX38 DIAPH3 DLX5 DLX6 DNAAF11 DNAH11 DNAJB7 DNAJC13 DNAJC19 DNALI1 DNM1 DOK5 DPYD DRAM2 DSC3 DTNA DVL3 DYNC1I1 DYNLRB1 E2F3 ECE2 ECT2 EDC3 EDEM2 EFCAB9 EFNA5 EIF2B5 EIF2S2 EIF4G1 EIF5A2 EIF6 ELAC1 ENG EP300 EPHB1 EPHX1 ERCC6L2 FABP6 FAM120A FAM120AOS FAM131A FAM216A FAM219B FAM221A FAM222A FAM53A FASTK FBXO32 FBXW11 FBXW12 FGD3 FGF18 FGFR3 FGFRL1 FLRT3 FNDC3B FNDC7 FOXG1 FOXN4 FSCB FSHR GABRA1 GABRA6 GABRB2 GABRG2 GAPVD1 GAREM1 GDF5 GEM GGT7 GHSR GIT2 GJA9 GLG1 GLTP GMPPB GNAI2 GNAT1 GNL2 GOLGA1 GOLGA6B GOT2 GPN3 GPR21 GPR75-ASB3 GPX1 GRAMD1A GRAMD2A GRIA4 GSS GTF2A1L HCN4 HDGFL1 HEPACAM2 HEXA HEYL HIGD2B HIPK1 HMMR HP HPCAL4 HPR HSPA5 HYAL2 IER5L IGF2R IHO1 IL20RB IMP3 IMPDH2 INKA1 INKA2 INPP5B INSYN1 IP6K1 IP6K2 ISCU ISLR2 IST1 ITGB8 KBTBD3 KCNA10 KCNA2 KCND3 KCNH2 KCTD10 KIF16B KLHDC8B KLHL14 KLHL7 KY KYAT1 L3MBTL2 LAMA3 LAMB2 LAMP3 LAMTOR5 LETM1 LGI2 LHCGR LHX2 LMAN1L LMTK2 LONRF3 LOXL1 LPA LRFN5 LRIF1 LRRC61 MACC1 MACF1 MACROD2 MAML3 MAN2C1 MAP1LC3A MAP3K4 MAP4 MAP6D1 MAPK4 MAPRE2 MARK3 MARVELD3 MAS1 MAT2B MCCC1 MCF2L2 MCHR1 MDGA2 ME2 MEAF6 MEI1 MEP1B MEX3C MGST2 MIEF1 MMAB MMEL1 MMP24 MON1A MOV10 MPI MPLKIP MPP2 MRO MROH8 MRPL18 MRPL3 MRTFA MSANTD4 MSL2 MST1 MST1R MTF1 MVB12B MVK MYCBP MYH7B MYO1H MYO9A NAA15 NAALADL2 NAGA NARF NCEH1 NCK1 NCKIPSD NCOA6 NDUFA6 NDUFAF3 NDUFC1 NDUFS5 NECTIN2 NEIL1 NEK11 NEK3 NEK6 NEO1 NEURL1B NICN1 NINJ1 NKPD1 NKX1-1 NLGN1 NME6 NOL4 NOS3 NOVA1 NPC1 NPHP3 NPM1 NPTN NR5A1 NR6A1 NRAS NRSN1 NRXN1 NSD2 NT5C1A NUDCD2 NUDT16 ODF2 OLFM4 OLFML2A OTOR OVGP1 OXCT2 P4HTM PABPC4 PACRG PALMD PARL PARP6 PBX3 PCCB PCDH17 PCDH8 PDGFD PER3 PFDN4 PFKFB4 PHETA2 PHF2 PHF20 PHF20L1 PHF5A PHLPP2 PI4K2B PIEZO1 PIGU PIK3C3 PIK3R4 PKD1 PKM PKN3 PLCH2 PLD1 PLD5 PLG PLPPR4 PLPPR5 PLXNB1 PML PMM1 PNLDC1 POLR2H POLR3H PON3 POU3F1 POU6F2 PPCDC PPIE PPM1J PPP1CC PPP1R21 PPP2R3A PPP6C PRDM4 PRKAR2A PRKCI PRKD1 PRKN PRL PRMT2IP PROCR PROK1 PRXL2B PSMB7 PSMD2 PSMD7 PTBP2 PTPN22 PTPN23 PTPN9 PTTG1 PVR PWP1 QKI QRICH1 RABEPK RABGAP1 RALY RANGAP1 RAP1A RAPGEF5 RASSF1 RBBP8 RBM12B RBM15 RBM5 RBM6 RBX1 RC3H2 RCOR1 REC114 REPIN1 REV1 RFWD3 RHBDL2 RHOA RHOC RIOK3 RLF RMC1 RNF123 RNF138 RNF166 RPL10L RPL22L1 RPL35 RPN2 RPP25 RRAGC RSBN1 RUNX1T1 RWDD3 RYK SACK1C SART3 SASS6 SCAI SCAMP2 SCAMP5 SCFD1 SCOC SDCCAG8 SDHAF3 SDK1 SEL1L3 SELPLG SEM1 SEMA3F SENP8 SEPSECS SEPTIN3 SGSM3 SHISA5 SIN3A SKIL SLBP SLC16A1 SLC16A10 SLC16A4 SLC22A2 SLC22A3 SLC22A31 SLC25A13 SLC25A17 SLC25A20 SLC26A6 SLC27A4 SLC2A2 SLC35D4 SLC35G2 SLC6A17 SLC71A2 SLC75A1 SLC7A14 SLFNL1 SLPI SMAD4 SMDT1 SMIM19 SMIM20 SMIM23 SNIP1 SNU13 SNUPN SNX7 SOD3 SOX14 SOX2 SOX4 SP4 SP8 SPINK8 SPON2 SREBF2 SRPRB SSH1 ST13 ST3GAL1 ST6GALNAC6 ST7L STAG1 STK10 STOML1 STRIP1 STXBP3 SUGT1 SUSD3 SVOP TAB1 TAC1 TACC3 TAFA3 TAT TBC1D21 TCF20 TCHP TCP1 TCTA TDRD3 TEF TENT4A TG TIMELESS TMA7 TMEM108 TMEM115 TMEM129 TMEM163 TMEM176A TMEM176B TMEM196 TMEM212 TMEM214 TMEM67 TMEM71 TMEM89 TMUB1 TNFRSF13C TNFRSF14 TNFSF10 TNFSF8 TNIK TNIP2 TNRC6B TOB2 TOGARAM1 TOMM40 TOPBP1 TP53INP2 TRAF3 TRAIP TRAPPC6A TREX1 TRIM22 TRIM32 TRIQK TRMT13 TRPC4AP TRPV4 TRUB2 TSHZ2 TTC14 TTC34 TTC39C TUSC2 TXNL4B UBA7 UBE2Q2 UBE3B UBL4B UBL7 UBLCP1 UBTD2 UCN2 UCP1 ULK3 UNG UQCC1 UQCRC1 URM1 USP19 USP4 UVSSA VAC14 VPS41 VPS50 VWA5B2 WBP2NL WDR38 WDR6 WDR77 WNK2 WNT2B XPNPEP3 XRCC6 ZBTB26 ZBTB34 ZBTB6 ZC3H7B ZCCHC4 ZFAT ZFP64 ZFYVE28 ZNF19 ZNF217 ZNF225 ZNF23 ZNF484 ZNF521 ZNF589 ZNF775 ZNF778 ZNF821
